Paper: PMC4451531
Gene lists read by software from the paper's tables and supplementary files (Rummagene). Names were converted to human gene symbols, whatever the organism studied; row order is not kept.

Column: srep10680.nxml--Gene_Symbol
Caption: for PLOD2: 1.50 (NEM), 2.70 (AEH), 4.23 (EEC), p = 0.024; by one-way ANOVA) (**Table 3**)  Correlation of mean expression levels (target gene/ GAPDH * 10−3) of 7 genes with clinico-pathologic parameters in the training setuPAPLOD2COL1A2PSAT1SLC2A1GCLMTTYH2
Genes (40): APOL1, BNIP3, CBS, CCNE2, CDKN1A, CMPK2, COL1A2, CXCL2, E2F3, EZH2, EZR, FREM2, GCLM, GPT2, HOMER2, HOXA9, KIF1A, LIF, LIX1, MT1M, NANOS1, OPRK1, PACSIN1, PGK1, PLCXD2, PLOD2, PSAT1, PTGS2, PTPRJ, RAB11FIP4, RCC1, RIMKLA, SLC2A1, SLC7A1, ST14, STAT1, TFAP2A, TTYH2, VCAM1, VDR

Column: srep10680.nxml--Gene_Name
Genes (6): COL1A2, GCLM, PLOD2, PSAT1, SLC2A1, TTYH2
